Paper: PMC11368889
Gene lists read by software from the paper's tables and supplementary files (Rummagene). Names were converted to human gene symbols, whatever the organism studied; row order is not kept.

Column: 18_2024_5359_MOESM1_ESM.xlsx-de_Day0_MPP8vsWT_treat-ENSEMBL; 18_2024_5359_MOESM1_ESM.xlsx-de_Day0_MPP8vsWT_treat-Symbol
Genes (5): ABHD12B, ARPIN-AP3S2, HHLA1, MPHOSPH8, NRIP2

Column: 18_2024_5359_MOESM1_ESM.xlsx-de_Day0_MPP8vsWT_qlf_tsv-ENSEMBL
Genes (173): ABHD12B, ACHE, ACSL1, ACSS2, ACTA1, ACTC1, ACTN3, ADAMTS1, ANK1, ANXA1, ANXA2, APOBEC3B, ARC, ARL2BP, ARPIN-AP3S2, ARRB1, ATOSA, BICD2, BSND, BTBD17, BTBD3, C16orf54, CACNG8, CAPRIN2, CAV1, CAV2, CBFA2T3, CBR3, CCDC169, CCN1, CDH15, CER1, COBL, COCH, COL11A1, COL1A1, COL7A1, CUZD1, DACT1, DEPTOR, DHCR7, DLK1, DNAJB1, DPPA2, DPPA5, DUSP6, DUSP8, EFNB1, ELF3, EMP3, EPHA2, EPS8L2, ERG28, ERVH48-1, FAM20A, FAT4, FGFBP3, FGFRL1, FKBP2, FLNC, FN1, FURIN, FZD2, GABARAPL1, GAL, GALR1, GAS7, GDNF, GPR37, HES6, HEYL, HHLA1, HIVEP1, HMCN2, HMGCS1, HSPA2, HSPB2, IGDCC4, IGFBP7, IL21R, INSIG1, IRS4, JAZF1, JUNB, LAMA2, LAMC2, LDHD, LEFTY1, LEFTY2, LRFN5, LRRC55, LSS, MACROH2A1, MACROH2A2, MAGEB17, MED26, MMP9, MPHOSPH8, MSI1, MVD, MVK, MYBPHL, NABP1, NCAM1, NEDD9, NEURL1, NODAL, NPTX1, NR6A1, NRBP2, NRIP2, NSDHL, NUAK1, ODC1, OPTN, P3H2, PCDH18, PCDHA11, PCDHGB5, PCYT2, PIK3CD, PIM1, PITPNM2, PKDCC, PKP2, PLA2G3, PLAAT3, PLK2, PLLP, PLP1, PNPLA3, PPL, PPP1R15A, PPP2R2C, PRDX6, PTPRN, RAB13, RASGRF2, RASL12, RFLNB, RHBDF1, RHOH, RIPOR1, S100A10, SAMD4A, SCNN1G, SCRN1, SERPINB9, SERPINE2, SFRP1, SLC30A1, SOX15, SPART, SPOCK2, SPON1, SPP1, SRPX, ST20-MTHFS, SYTL4, TCHP, TFAP2C, TIGD1, TMEM106C, TMEM97, TRDN, TRIM22, TSPAN7, TTC7B, UAP1L1, VIM, ZIC2, ZIC5, ZNF700

Column: 18_2024_5359_MOESM1_ESM.xlsx-de_Day0_MPP8vsWT_qlf_tsv-Symbol
Genes (174): ABHD12B, ACHE, ACSL1, ACSS2, ACTA1, ACTC1, ACTN3, ADAMTS1, ANK1, ANXA1, ANXA2, APOBEC3B, ARC, ARL2BP, ARPIN-AP3S2, ARRB1, ATOSA, BICD2, BSND, BTBD17, BTBD3, C16orf54, CACNG8, CAPRIN2, CAV1, CAV2, CBFA2T3, CBR3, CCDC169, CCN1, CDH15, CER1, COBL, COCH, COL11A1, COL1A1, COL7A1, CUZD1, DACT1, DEPTOR, DHCR7, DLK1, DNAJB1, DPPA2, DPPA5, DUSP6, DUSP8, EFNB1, ELF3, EMP3, EPHA2, EPS8L2, ERG28, ERVH48-1, FAM20A, FAT4, FGFBP3, FGFRL1, FKBP2, FLNC, FN1, FURIN, FZD2, GABARAPL1, GAL, GALR1, GAS7, GDNF, GPR37, HES6, HEYL, HHLA1, HIVEP1, HMCN2, HMGCS1, HSPA2, HSPB2, IGDCC4, IGFBP7, IL21R, INSIG1, IRS4, JAZF1, JUNB, LAMA2, LAMC2, LDHD, LEFTY1, LEFTY2, LRFN5, LRRC55, LSS, MACROH2A1, MACROH2A2, MAGEB17, MED26, MMP9, MPHOSPH8, MSI1, MVD, MVK, MYBPHL, NABP1, NCAM1, NEDD9, NEURL1, NODAL, NPTX1, NR6A1, NRBP2, NRIP2, NSDHL, NUAK1, ODC1, OPTN, P3H2, PCDH18, PCDHA11, PCDHGB5, PCYT2, PIK3CD, PIM1, PITPNM2, PKDCC, PKP2, PLA2G3, PLAAT3, PLK2, PLLP, PLP1, PNPLA3, PPL, PPP1R15A, PPP2R2C, PRDX6, PTPRN, RAB13, RAB9B, RASGRF2, RASL12, RFLNB, RHBDF1, RHOH, RIPOR1, S100A10, SAMD4A, SCNN1G, SCRN1, SERPINB9, SERPINE2, SFRP1, SLC30A1, SOX15, SPART, SPOCK2, SPON1, SPP1, SRPX, ST20-MTHFS, SYTL4, TCHP, TFAP2C, TIGD1, TMEM106C, TMEM97, TRDN, TRIM22, TSPAN7, TTC7B, UAP1L1, VIM, ZIC2, ZIC5, ZNF700
